Gene lists read by software from the paper's tables and supplementary files (Rummagene). Names were converted to human gene symbols, whatever the organism studied; row order is not kept.

Genes (29): ASPH, CACNA1C, CACNA1D, CDKN2A, COL6A2, DST, ERCC6, FGFR2, GCNT2, GNAS, GRIA3, IQSEC2, ITGA6, KRAS, LAMA3, MASP1, MECP2, MOCS2, NEB, OTOF, PCDH15, PGM1, PLEC, RPGR, SCN2A, SCN8A, STXBP1, TP63, TTN
Column: 41525_2022_Article_329.nxml--Gene_name; 41525_2022_329_MOESM2_ESM.xlsx-Supplementary_Table_5-Unnamed_2; 41525_2022_329_MOESM2_ESM.xlsx-Supplementary_Table_5-Unnamed_3
Caption: 6. There are 32 alternative transcripts in total, and three genes, GCNT2, GNAS and PCDH**1**  List of human alternative transcripts that harbour validated pathogenic variantsASPHCACNA1CCACNA1DCDKN2ACOL6A2DSTERCC6FGFR2GCNT2GNASGRIA3IQSEC2ITGA6KRASLAMA3MASP1MECP2MOCS2NEBOTOFPCDH15PGM1PLECRPGRSCN2ASCN8ASTXBP1TP63TTN

Genes (54): ACTG2, ARHGEF9, CACNA1C, CACNB2, CRNKL1, CYP21A2, DNA2, DNM1L, DNM2, DST, ERCC6, FECH, FGFR2, FGFR3, FHL1, GFAP, GPR161, HBD, HMBS, INS, ITGA6, KARS1, KCNQ2, KIF1A, LAMA3, LDB3, LTBP4, MASP1, MEF2C, MOCS2, NANS, NEK1, NOBOX, OTOF, P3H1, PAX6, PLEC, PTCH1, REEP6, RETREG1, RP1, RPGRIP1L, RTEL1, RTN2, SCN1B, SDCCAG8, SEPTIN9, SLC25A3, SLC39A14, SLC4A4, SNRPB, TCF3, TP63, VPS13B
Column: 41525_2022_329_MOESM2_ESM.xlsx-Supplementary_Table_1-Unnamed_2; 41525_2022_329_MOESM2_ESM.xlsx-Supplementary_Table_1-Unnamed_3
Caption: the alternative protein product for 48 of the annotated pathogenic variants (see Supplementary Table **1**)  Supplementary Tables

Genes (41): ACTG2, CACNA1C, CACNA1D, CACNB2, CRNKL1, CYP21A2, DNA2, DNM1L, ERCC6, FECH, FGFR2, FHL1, GFAP, GNAL, HBD, INS, LAMA3, LTBP4, MAMLD1, MOCS2, NANS, NFASC, OTOF, P3H1, P4HA2, PAX6, PLEC, PTCH1, REEP6, RPGR, SCN1B, SCN8A, SDCCAG8, SLC25A3, SLC39A14, SLC4A4, SNRPB, TCF3, TP63, VPS13B, WNK1
Column: 41525_2022_329_MOESM2_ESM.xlsx-Supplementary_Table_2-Unnamed_2; 41525_2022_329_MOESM2_ESM.xlsx-Supplementary_Table_2-Unnamed_3
Caption: the alternative protein product for 48 of the annotated pathogenic variants (see Supplementary Table **1**)  Supplementary Tables

Genes (72): ACADVL, ACTG2, ARHGDIA, ARHGEF9, AVPR2, B3GALNT2, BBIP1, BCKDHA, BEST1, CACNA1C, CACNB2, CCM2, CLN6, CTSF, CYBA, CYP21A2, DNA2, DNM2, DST, ERCC6, FGFR2, FGFR3, FOXP1, GCNT2, GFAP, GNAL, GNAS, GRHL3, GRHPR, HBD, HSD17B4, INS, KARS1, KRAS, LAMA3, LDB3, MAMLD1, MEF2C, MFN2, MKS1, MOCS2, MSRB3, NANS, NAXE, NDUFS6, NFASC, OPA3, OTOF, PAX6, PEX16, PFN1, PLEC, POMGNT1, PRPS1, PRUNE1, PSEN2, PTCH1, RUNX2, SDCCAG8, SLC39A14, SLC4A4, SNRPB, SPG7, STXBP1, SUMF1, TANGO2, THRA, TP53, TP63, TPM3, TSEN15, TTN
Column: 41525_2022_329_MOESM2_ESM.xlsx-Supplementary_Table_3-Unnamed_2; 41525_2022_329_MOESM2_ESM.xlsx-Supplementary_Table_3-Unnamed_3
Caption: the alternative protein product for 48 of the annotated pathogenic variants (see Supplementary Table **1**)  Supplementary Tables

Genes (26): ACTG2, CRNKL1, CYP21A2, DNA2, ERCC6, FECH, FHL1, GFAP, HBD, INS, LAMA3, LTBP4, MOCS2, NANS, OTOF, P3H1, PTCH1, REEP6, SCN1B, SDCCAG8, SLC25A3, SLC39A14, SLC4A4, SNRPB, TCF3, VPS13B
Column: 41525_2022_329_MOESM2_ESM.xlsx-Supplementary_Table_4-Unnamed_2; 41525_2022_329_MOESM2_ESM.xlsx-Supplementary_Table_4-Unnamed_3
Caption: the alternative protein product for 48 of the annotated pathogenic variants (see Supplementary Table **1**)  Supplementary Tables

Genes (32): ACADVL, ACTG2, AP4S1, ARHGDIA, BNC2, CBX2, CCDC40, CDH23, CDHR1, CDKL5, CORIN, CRADD, CYP21A2, DOCK7, EGFR, GYG1, HBD, INS, MTO1, NANS, P3H1, PAX6, PDHX, POLG, PTCH1, RPGRIP1, SCN1A, SCN1B, SDCCAG8, SLC6A19, TMEM231, TRIOBP
Column: 41525_2022_329_MOESM2_ESM.xlsx-Supplementary_Table_6-Unnamed_2; 41525_2022_329_MOESM2_ESM.xlsx-Supplementary_Table_6-Unnamed_3
Caption: the alternative protein product for 48 of the annotated pathogenic variants (see Supplementary Table **1**)  Supplementary Tables

Paper: PMC9579139
